Source: Rummagene, which extracts columns of genes from supplementary tables. Genes are given as human symbols even where the study used another organism, and not in the table's order.

Genes (28): COL6A3, PIK3CA, EGFR, PTGS2, PXN, COL1A2, PRKAA2, CREB5, ITGA11, AKT3, TLN2, HSP90B1, THBS1, IL7R, CXCL8, FN1, FGF2, IGF1R, SHC3, TLR3, ANGPT2, CSF3, JUN, VEGFA, IL1B, SDC4, SPP1, DDIT4
Column: ol-20-04-11927.nxml--Gene
Caption: (which were upregulated compared with the control group), are presented in Tables II and **III**  Top 40 differentially expressed mRNAs in AGPS-silenced human glioma U251 cellsmRNACXCL8SLC7A11APOHHMGA2PSAT1BLIDZNF404SLC38A1IGHD3-16C3orf17CHMLIGFBP1RPEOR2Z1SLC7A5DSTPDK3ASNSAGPSPTGS2TREM1SCDOGFRL1IL7RIGFBP3SEL1L3DOCK10ROS1PMAIP1OR2J2STC1SLC2A3BDKRB1PANK3TXNIP

Genes (35): HES1, ATOH8, H3C11, KRTAP19-4, FAIM2, PLEKHA6, C1QBP, OR2J2, NQO1, ITGA11, RGCC, INTS4, OR51B6, KRTAP5-3, OR2Z1, DEPTOR, PRPS1, H2AC19, KIR3DL2, KRT75, EN2, LTB, CNN2, UNK, GPR33, BTNL2, MFAP4, CCL2, KRTAP10-10, KIR2DL5B, NOB1, H4C3, VN1R4, OR10P1, THBS1
Column: ol-20-04-11927.nxml--A_Top_40_differentially_expressed_mRNAs_in_the_shR-AGPS-1_vs_control_groups

Genes (34): IGFBP3, CXCL8, SLC7A11, ASNS, HMGA2, BDKRB1, SEL1L3, BLID, PANK3, SCD, DOCK10, OR2J2, IL7R, PDK3, PMAIP1, CHML, OR2Z1, APOH, ZNF404, DST, RPE, SLC7A5, TXNIP, PSAT1, RMP64, IGFBP1, SLC38A1, TREM1, AGPS, PTGS2, OGFRL1, SLC2A3, STC1, ROS1
Column: ol-20-04-11927.nxml--Unnamed_2

Paper: PMC7436103
